Source: Rummagene, which extracts columns of genes from supplementary tables. Genes are given as human symbols even where the study used another organism, and not in the table's order.

Genes (15): BAGE, CTAG2, MAGEC2, GAGE10, MAGEA10, MAGEA12, SSX2, XAGE1B, GAGE13, MAGEA4, GAGE1, MAGEA1, CTAG1B, GAGE12J, MAGEA3
Column: 12967_2024_4918_MOESM2_ESM.pdf-0-MLANA

Genes (6): MLANA, GAGE12J, GAGE13, MAGEA10, SSX2, MAGEC2
Column: 12967_2024_4918_MOESM2_ESM.pdf-0-Unnamed_1

Paper: PMC10851610
